Paper: PMC4772901
Gene lists read by software from the paper's tables and supplementary files (Rummagene). Names were converted to human gene symbols, whatever the organism studied; row order is not kept.

Column: v1.xml-Table_1-Unnamed_0
Genes (10): AFAP1L1, CISH, FGF18, KRTAP1-5, DIO2, VXN, RND3, MYBL1, TENT5C, GADD45B
